Paper: PMC8339716 (part 1 of 2)
Gene lists read by software from the paper's tables and supplementary files (Rummagene). Names were converted to human gene symbols, whatever the organism studied; row order is not kept.

Column: EMBR-22-e51902-s002.xlsx-Phospho_STY_sites-Gene_names
Caption: experimental replicates using MaxQuant did not identify any putative AURKA phosphosites on PCM1 (Dataset **EV4**)  Dataset EV4  Click here for additional data file
Genes (35): CYP1A1 NUMA1 AFDN WDFY3 IGF2R SPTBN1 MYO9B MAP7 MYH14 SVIL ARHGAP21 MAP1B MYH9 ACIN1 TOP2A AMOT MATK KIAA1671 SPTAN1 NCOR1 TBC1D2 TJP1 MICAL3 PCM1 CIMIP4 MPDZ MYH10 DOCK7 CEP350 POLD2 ATP13A2 FLNA CEP192 RANBP2 SIPA1L1

Column: EMBR-22-e51902-s006.xlsx-BioGrid-The_unique_interactors_of_AURKA_derived_from_BioGRID
Caption: (BioGRID), which consisted of 393 unique proteins identified by low‐ and high–throughput experiments (Dataset **EV2**)  Dataset EV2  Click here for additional data file
Genes (397): SIN3B RPS19 HNRNPD NF2 POU6F1 MED16 MTMR4 CALU ABCB7 ERBB2 MRPL16 ZSWIM8 PASK CSNK2A1 RAPGEF6 EGLN3 CTNNBL1 LDHB MATR3 IGF2BP1 AKT1 NUMA1 PTP4A3 ESS2 COPA SPICE1 LYZ BTK MBTPS2 DNAAF8 RPS10 KIF2C SNX9 EPS15L1 CTNND1 PTPN5 HSPA9 KIF11 PUM2 LARP7 PAX4 DKK3 BRAF UQCC2 RPS3 PARP10 TPX2 FANCA SNX18 DDB1 IKBKG ARFGAP1 OTUB1 CENPK MAPRE3 KIF16B NUF2 LYPD3 EZR FUS BTRC SRPK2 CBX3 TUBB4B SRC CDC25B TTLL4 UBTF RPIA TCHP RPS14 CNOT2 EMC1 HSPA1A MAPRE2 E2F4 EFTUD2 MRPS22 SIRT7 TUBB DAB2 HNRNPA2B1 ANGPTL4 UBA1 INCENP CLASP2 PPP6C KIRREL2 CDC37 H4C1 FBXW7 RPL27 PPP1CA MYT1 PSMC3IP HNRNPA1 FBXL7 BEX2 CTCFL TFAP2B TSC1 WAPL SRP9 MAP2K3 KLF4 DLGAP5 NAT2 PPP1CC POU4F3 TLK1 DICER1 RPL30 S100A14 RPL22 ATRX BRCA1 SORL1 RPLP0 CCNE1 DHX9 PTPN23 SEC61G PPP6R3 EPS15 LBHD1 PSRC1 BARD1 UBE2C HSPA8 MCRS1 HARS2 CEP128 HSPA2 GMNN CDKN2A AURKA RELA TLK2 ZNRD2 ZKSCAN2 CENPA ERRFI1 UBA2 TBX10 TFAP2A PSMA1 NUCLEOLIN PITRM1 USP9X CTPS1 NKX1-1 MRPL24 UBB VHL CUL3 PDLIM2 SOD2 FBXO30 MYT1L PSMB7 PSEN2 OSBPL3 CDC20 RPS5 HDAC2 TARBP2 STAT2 FAF1 FBN2 BIRC5 TEAD2 CALCOCO1 USP47 RIOK1 SMC2 SRFBP1 SREBF2 SOX4 GTF3C2 CEP295 LATS2 ILF2 ITPKC PAK5 RANBP3 XPO1 FZR1 COPS4 RPS11 SETD2 BCL2L11 WDR62 CEP55 HIF1A MAP9 HSPA5 HSPD1 NCOR2 RAB10 COPRS ZFHX3 SWT1 SNW1 OSBPL6 MTA3 ESR1 LIMK1 NFKBIA ARL2 RPL35 TARS1 GTF3C4 APP ENTR1 TRRAP NEDD1 FTL TNRC6C AMER1 TCEAL2 TCERG1 GTF2E1 HSP90AA1 CDH13 PPP1CB FTH1 MTMR7 ATAD3B SOX18 PSMA5 ARHGEF2 WIF1 PRRC2C PTPRD LRPPRC MAPRE1 CSN2 MYCL TACC3 RIC3 TAF9 SH3GL1 RASSF1 H3-4 MECR PRKN ALDH1A1 KIF2A PSMB5 ASCC1 TUBA1C NME1 TCF3 GAPVD1 RPS16 PSMA6 SKP1 ARPC2 MBD3 HSP90AB1 MAPK6 RPL38 UBE2I EEF2 YBX1 EPHA2 EPSTI1 RALA NPM1 FOXF1 FEZ1 SIX3 PLK1 HDAC6 MAP3K5 HMMR WDR35 PDCD6 APEX1 SSRP1 KIF15 TTC4 RPLP2 CNOT8 HNRNPK PNISR CNOT12 SOX30 MED26 CENPE SCYL1 CPAP CTNNB1 PTTG1 AURKB RPL11 EEF1A2 HEATR5B CCND2 PMF1 IRS4 CNOT7 CEP192 STK11 FOXP1 TUBG1 MRPS35 TACC1 TP53 RELCH KHDRBS2 RPS3A DDX5 USP21 PRKCSH TRIM28 MRPL28 CHUK ELOF1 NFXL1 PEAK1 TWIST1 HAUS8 IARS1 YY1 RPS27 PTPA TP73 TCOF1 LARP1 MFAP4 CNTROB LIG1 UBE2L3 DACH1 GADD45A ZNF598 CHMP5 ZMYM1 IKBKB EHMT2 PLA2G10 KLK5 BCL2L1 ILF3 CPEB1 OTUD7B EPRS1 PCMT1 CELA2B TCEAL4 KLHL18 SCGB3A1 IFI16 PFKM PLK3 SYNRG RPL23 DCAF7 MTMR3 PML FAM131B BLID THRSP LIMD1 RPL12 NEDD9 GSK3B NFKB1 UBE2N PDGFRA USP2 EEF1A1 CNOT9 AUNIP SIRT2 MYCN NIN NDC80 CHFR REL AATF REST HNRNPU KLRG2 MDM2 NSD2 PPP6R2 SUPT20H HNRNPF AHCTF1 ATXN10 IGF2BP3 ARPC1B SRPK1 RPS4X AURKAIP1

Column: EMBR-22-e51902-s006.xlsx-Centrosome_and_CS_proteome-Unnamed_1
Caption: (BioGRID), which consisted of 393 unique proteins identified by low‐ and high–throughput experiments (Dataset **EV2**)  Dataset EV2  Click here for additional data file
Genes (657): CCDC18 IFT81 TRIM37 IFT52 NUP37 CEP85 RALGAPB CEP78 MPHOSPH9 INTS14 UNK DAB2IP NPHP4 UGGT1 CABLES1 SNX19 MIB2 GPHRA UXT GGA1 PRPF4 RASSF8 KMT5B PDZD11 CEP170B IFT46 LCA5 SCLT1 CCDC14 PRDM2 DSP KIAA1328 TBC1D2B RB1 TAB1 PEG10 NBR1 CACYBP RRM2 HDAC3 TBCB NCOR2 BRCA2 TSG101 COMMD1 FHIP2A TBC1D17 CSNK1D TAF9 POC1A PHLDB1 MIF NCOR1 NUDCD3 TTC8 LUZP1 DHX35 TNRC6A PIK3C2A IRS4 ANKRD52 E2F5 CCDC22 CACTIN CKAP2 CAMSAP3 MAP7 CDC123 NDE1 PAWR EVI5 CPAP XPO5 SDCCAG8 TRIP6 PLEKHA7 TP53BP2 E2F4 EFNB1 CEP20 CCDC88A PTPN14 WDR90 POLR2C PJA2 EIF4ENIF1 CEP162 CCDC66 HIGD1A PM20D2 TRIM26 TAF5 RBM20 SHCBP1 MACO1 BRMS1L WAC NUF2 EWSR1 PRRC2B WWC1 PHLDB2 RPAP2 RBM4 PUM2 CISD2 CNOT11 RASAL2 BTF3L4 TAF4 BBS1 AP2A2 CEP97 PELP1 PEF1 CAMSAP2 HSPA4L LRRC49 ACO2 ZNF362 ODF2L PHF14 PCGF6 URI1 GPN1 FLOT1 HOOK3 CDK5RAP2 TDRD3 HAUS6 NEK1 CEP55 PCF11 SEC24B BCOR MTMR4 HERC2 EPS15 ZNF830 NDEL1 SIPA1L1 AMOTL1 TANC1 SANBR SUGT1 SQSTM1 WASHC3 EP400 PIBF1 NEDD1 KAT7 POM121 CCDC136 FOXK1 CEP120 CUL4A NOTCH2 TCF20 GPRASP2 AASDHPPT CIP2A LIN54 MCC TACC3 ZNF318 CEP57L1 NUP160 CEP44 KIAA1217 LSM2 N4BP2 SEC24C WASHC4 ZNF703 MCTS1 RNF216 CLSPN SFI1 WDR62 KIRREL1 BLZF1 AMER1 CC2D1A NIN EYA4 ZNF217 ST13 POC1B ANKRD26 RCOR3 AKTIP ANKRD28 CEP104 PYCR1 SPICE1 PCNT FAM184A MIOS COMMD3 PTPN13 KIFBP TTLL1 RINT1 PIK3C2B ZBTB10 CEP192 WDR83 DGKH TTK HAUS4 TBC1D31 KDM2B PAN2 CTNNB1 TRIM13 CREBBP RREB1 PLK1 KIF20A NCKIPSD STRIP2 GPRIN3 RGPD8 CCDC61 TJP1 DTNA COMMD2 ROBO1 CENPC TRIM27 SASS6 GIGYF1 TSHZ3 POM121C MED4 ARID5B NFRKB PROSER3 SLMAP TOGARAM1 EPB41L5 CPSF7 PALLD PPIH SPC25 MYO5C SENP1 GRIP1 KDELR1 TADA3 PRPF18 NCOA2 HSP90AB1 N4BP1 C1orf35 DNAAF10 GATAD2A NUP43 NEURL4 VPS52 EMSY CEP131 ZBTB9 STRN3 BCORL1 YTHDC2 PRPF38A ITSN1 SIPA1L3 PLEKHA5 SPATS2 DYNC1LI1 TOP2B MAP1S HAUS3 DLG5 BBS7 MED1 SMTNL2 DNAJA1 DNAAF2 AIP MOB4 IQCC ARID1B LRRCC1 MED24 TANK TNRC6B HAUS1 BBS9 ALG13 TRIM36 TBKBP1 CFAP410 KIAA0586 AZI2 STRN CEP63 CKAP2L UBR4 C19orf44 CNOT1 MTUS1 KIF14 HOOK1 ODF2 SUPT7L KIF2C SATB2 NCOA6 VPS53 TXNDC9 USP54 MAP3K7 PLEKHH2 IFFO1 LRIF1 CEP135 TRIM24 BEND3 SCAPER VPS54 NCKAP5L CCDC77 USP9X FTO TBC1D19 ANXA11 USP53 MCM3AP ST7 SPATA2L PPFIA1 KNSTRN SPAG5 HSPBP1 CEP95 NUP153 SIRT2 GPATCH1 ZHX1 OBI1 STIP1 TRPS1 MAD2L2 FCHO2 E2F3 MAP7D3 ZCCHC3 BAG4 TTLL5 DOT1L MCM10 IPO8 TRIM56 PDZRN3 KATNA1 CCDC57 TASOR IFFO2 MORC4 DEAF1 JMJD1C PDCD2L TBC1D15 CYLD TFAP2A RBX1 COG4 SPATA2 NFATC3 TTF2 BBX MIPOL1 KDM1A GTSE1 CEP250 IFT22 SACK1H WASHC5 CCDC174 IQCB1 CLASP1 PUM1 CEP41 CEP128 WDR6 AGO2 FIBP MAGED1 TXLNG ZEB2 MTCL2 VPS37A AP2M1 WDCP NR2C1 ZNF106 PLEKHG1 IFT20 RAVER1 TRIM41 NUDCD2 TBC1D5 RALGAPA1 LMO7 DIAPH3 AMOT BICD2 ANKS3 SMG7 QKI TXLNA PEX19 PKP4 GSE1 C2CD3 PRPF3 PPP6R2 HMMR STK24 MGA E2F6 FBRS KIAA0232 MBIP SENP2 AKAP11 MAP7D2 KLHL8 NUDC KIF7 PRKAR1B ENTR1 ZNF516 YLPM1 MTPN CCNB1 IFT54 PPP6R1 PUM3 PRDX1 SAV1 TAF6 PCM1 CIC CTNND1 BBS5 CSNK1E UBE2L3 AGO1 CCSER2 GORASP2 SEC16A HIVEP1 PASK DNAJC7 BICD1 HELZ STON2 TFAM NAV1 SYNM PRICKLE1 SYNJ2 TBK1 CEP152 RCOR1 CENPH CUL3 DSG2 DAPK3 WRAP73 SIPA1L2 TNRC6C MFAP1 ZNF609 SUPT6H RBM5 STIL CEP164 KANSL3 NME7 RBM33 CELF1 TOM1L2 SLC4A7 ISOC1 HAUS5 CDC20 LZTS2 CNTLN NUP98 IFT74 CCT2 NDC80 DVL2 ICE2 ZFHX3 GEN1 CETN3 CCDC92 FKBP4 CDKN2A VANGL1 SIX4 CCDC112 C10orf88 ZFHX4 SSX2IP WDR33 CEP72 BTF3 CEP57 TTC4 STRIP1 CNTROB POLR2B CCNB2 KIAA1671 HSPA2 IFT56 BAG5 MIS18BP1 RNPEP CAMSAP1 CEP43 FAM193A HAUS7 AQR CDR2L RRP8 ZZZ3 FOXK2 TNIP1 TFDP1 MAP7D1 KATNAL1 TNPO2 ARID3A ZNF536 UBR5 NINL RBM6 SECISBP2 DDX54 PDXDC1 MED23 CEP295 PRKAR1A CEP350 OSBPL3 SACK1B TSC1 SHKBP1 CCDC138 SMPD4 MAPK6 ARHGEF6 BAG6 POC5 DYNLL2 AP2A1 MYH10 GIT2 ADD2 LRRFIP2 ZC3H7A ATF7IP ALDH9A1 RBBP6 ZNF281 KIAA0753 BBS4 HAUS2 DBT NYNRIN CSTF2T TEX9 DRC4 PPP2R3A SPATA24 YEATS2 CEP112 STRN4 MECOM ISCA1 ZMYM4 MYBL2 CCP110 KCNB2 MIB1 KATNB1 BIRC6 TAB2 PPP5C ARMC9 RNF2 ZHX3 FUBP3 ARHGAP35 APC TTC1 CCHCR1 MARF1 GET4 FLII TRAF7 CHD8 CDR2 LATS2 PATJ PIK3R1 IFT57 POLR2A XAB2 AHI1 GOPC ALMS1 CUL4B SLC39A10 FAM120A STXBP4 CSPP1 NME1 DNMBP FAM161A ADGRL2 GIT1 CEP89 TCHP LTV1 HAUS8 RBL1 ATAT1 TBL1XR1 ZHX2 TAF6L KIZ RPGRIP1L ARHGEF7 RNF214 MTCL1 R3HDM2 CHD1 RPAP3 CEP290 CEP85L TTC12 SNX29 OFD1 CNOT2 HECTD1 VANGL2 BBS2 TOP3B

Column: EMBR-22-e51902-s006.xlsx-Centrosome_and_CS_proteome-Unnamed_2
Caption: (BioGRID), which consisted of 393 unique proteins identified by low‐ and high–throughput experiments (Dataset **EV2**)  Dataset EV2  Click here for additional data file
Genes (159): SPICE1 RAE1 ZBTB21 C2CD3 YWHAE CEP89 CETN2 TUBD1 CEP95 PAFAH1B1 CEP15 AKNA CEP85L CCDC66 CEP43 HSPA2 RACGAP1 DEPDC1 CEP20 BBS4 KIAA1328 POC5 SSX2IP FCHSD1 ACOT8 GCC1 CEP192 KIF2C WDR47 PRKACB HAUS8 DCTN4 CEP131 TRAF3IP3 HADHA CDK1 NAP1L1 SETDB1 DYNC1LI1 STK4 DYNC1H1 CEP78 CEP290 TUBGCP3 PFKP DZIP1 DNAJC13 BBS2 TUBGCP2 EXOC7 CCP110 TPX2 YEATS2 UBA52 CEP170 ATP5F1C KIAA0586 STRN3 TUBGCP4 VCP HSPA8 AHI1 HERC2 CAPZA1 CLASP1 WDR90 HAUS6 ACAP1 POC1A DCTN2 CCDC14 CNTRL CCDC61 NPM1 POC1B TRIM37 KIF18A SDCCAG8 CAPZB EDC4 TEDC1 HAUS1 PPP2R3C CEP295 MPHOSPH9 CIBAR1 OFD1 TTLL5 CEP162 DCTN1 DGKD PRKAR2A PGAM5 MIB1 SAV1 IMMT CEP135 TUBA4B KIAA0753 RBM14 ODF2 TBC1D31 CEP70 BBS9 LACTB LRRCC1 CALM2 CLASP2 NUF2 CEP250 SSBP1 CEP128 KIF14 BTBD1 CEP120 CEP350 HOOK3 WDR37 TTC8 CBY1 DYNC1I2 PIBF1 USP9X SPRYD3 MYCBP2 ACAD11 NIN KIF7 CUL3 HAUS3 ACTR1A HADHB TRIM41 BBS7 ALMS1 PRC1 TUBB3 SAXO6 BICD2 NEK2 CEP57 CDK5RAP2 PCNT CENPE SLMAP CCDC18 HAUS2 UBC CCDC15 HAUS4 CEP97 CEP76 CCDC77 PCM1 AKAP9 CPAP IFT74 MAP2 HMMR

Column: EMBR-22-e51902-s001.xlsx-Raw_Data-GENEID
Caption: for V5‐BirA*‐AURKA and four biological replicates for V5‐BirA* were analyzed by mass spectrometry (Dataset **EV1**)  Dataset EV1  Click here for additional data file
Genes (1604): GPALPP1 CALD1 SMARCE1 MAPRE1 HBS1L LIN54 EHD1 LEMD3 DIDO1 TRIM28 SQSTM1 C1orf35 KPNA2 PRPF18 KIAA0586 PEAK1 ZNF266 TTN CEP63 GTF2E2 INCENP H2BC15 PLS1 ABCE1 UBA1 TPM4 GEMIN5 PHF10 H2BC14 LEO1 RPL14 KPLCE MFAP1 TFAP2A PCF11 ACTG1 NUP62 SNCAIP YLPM1 DDX1 RPL34 KEAP1 SRSF9 PCBP2 POM121 CWC15 VBP1 U2AF2 MYCBP2 SIPA1L2 ZNF830 NECTIN3 H3-4 CACTIN KRT82 JPT1 ZC3HAV1 RSRC2 BAZ2A CKAP4 EPB41 DHX36 NCBP3 BUD31 HSPA5 TP53 XIAP BUD13 BYSL TOM1 KRT8 NOP16 DBNL TAF15 ZC3H11A TSNAX HSPB1 PALS1 HNRNPU ANK2 MICALL1 CDK12 JPH1 LIN37 GON4L SRSF11 ARGLU1 NUP42 TANK RTN4 NFRKB ZFR KTN1 KIAA1549 NDRG1 TOP2A ACACA CHAMP1 ZC3H4 KRT27 BRD4 POLDIP3 PDIA4 RNF169 MDC1 EIF5 MCCC1 SLC6A15 ISY1 CHMP4B NELFA TPD52 ACIN1 SF3A3 CIRBP SRPK1 LMO7 HBA2 FIP1L1 DCTN2 HSP90AA1 AKAP1 RPS16 H2AC18 G3BP1 POU2F1 MRPL12 RANBP3 EPN2 ANKHD1 KRT81 GLOD4 CDCA3 LRRFIP1 MRTFA WTAP KIAA1671 EPHA2 ELF2 TTC1 PPM1G DLD NAV1 SLC25A5 NUP50 CDCA8 MICAL3 HSPE1 AFG3L2 CCDC138 SLTM GTF2E1 LAMTOR1 RAN UBE2L3 PPP1R12C TARDBP SAFB2 SGO2 PCSK5 ATAD2B FLG MAGI2 GLO1 SF1 ZNF609 RBSN CCDC88A SPAG5 EIF1AY PCBP1 CCDC124 SMNDC1 TJP2 SRSF10 MAP7D3 DLG1 SURF6 GNL2 CCDC28A ASCC3 STX8 PUM1 CEBPZ NECTIN2 H2AC12 RBMXL1 C1orf198 PPP1R10 ASPM RIF1 BSG NUMA1 RPS27A MRE11 HDLBP UTP14A SERPINB3 HNRNPA1 PRDX4 SUMO3 CAST KRT15 RPL7A SRCIN1 NONO CSPP1 CEP43 NKTR RACGAP1 ARMCX3 PXN TUBA1A YWHAZ BASP1 DLGAP5 H4C1 USP28 ZBTB33 MYH15 ARID1A P4HB CLASP2 C1orf50 NEDD1 CDK13 PCDH7 RGPD1 MBD3 TNIP1 NOPCHAP1 RPSA FNBP4 MATR3 KIF4A PRDX2 NUMB MYSM1 KRT86 KRT36 TACC1 NCKAP5L TAF9 ZHX3 HSBP1 PDCD5 TRIM24 CTIF EWSR1 CCDC174 IBTK INTS11 NHSL3 DDX5 YAP1 LMTK2 YTHDC2 BRCA2 GZF1 CCDC43 RPL15 CHERP ALB H2BC5 SPATA7 BCLAF1 MAPT H2AJ PEX5 SKA3 TPM3 DYNC1LI1 RAI14 WIZ POLR2M ZC3H15 NUCLEOLIN ANKLE2 KRI1 CLINT1 ABCF2 DNAJC2 RBM27 TEX9 GAPDH EDC3 SOX8 HNRNPH1 RBM26 FUS PML ASCC2 CCDC85C PPP1R9A PAF1 GABPA FAM171A1 EBNA1BP2 CLIP1 VDAC1 UPF1 GSDMA YWHAB SENP2 SCAF4 FEN1 ARPIN CCNT1 PPP1R18 EIF1AX SF3B2 MYL9 CTNNA1 G3BP2 ENTR1 EHD3 YBX3 STIM1 EXOSC9 NHSL1 EIF4A1 NOP14 PGAM5 RSF1 WBP11 RPS6 RPL12 CTNNB1 SCRIB PRKAR1B GORASP2 CHD8 HIP1 WAC PPIA IRS4 AHCTF1 NES ODF2 CARMIL2 RPL13 PABPC1 RRS1 DDX39B PRP4K PAXBP1 ATXN2L SSX2IP NUP98 PICALM ENO1 STMN1 RPAP2 PAK3 RNF10 KRT6B ATG2B ILF3 H1-0 RBM4 CRTC1 PES1 EFHD2 UBAP2 AMPH AMOT RCOR1 BTF3 EIF2A SETD2 PRKDC LARP4 RTCB EEF1A1 BRIP1 DSN1 HMOX1 R3HCC1L GOT2 EDC4 RPS15 WDR33 SLC4A1 EHMT2 SLC7A6OS CBL CCDC66 GCFC2 CFAP36 RPL6 CEP55 SNRPA1 FARSA DRG1 RPS9 FXR1 LARP1B FKBP3 TXLNA SRSF1 TTC4 NCOA2 MIF HDGFL2 SFPQ CWC25 ICE2 PDIA3 WDR44 MED27 MTDH SRSF6 PRSS1 NAP1L1 RPL23 PARK7 NRBF2 RPL3 DCP1A FAM193B PPP6R3 TP53BP2 RBMS2 EIF4H NHP2 SART1 CALML5 ALYREF NUCB1 DNAAF2 MOB1A NUP133 STX10 TRIP4 RBMS1 RUVBL1 YBX1 HSP90AB1 AAMDC PARP1 RFX5 EIF4B BICD2 ANLN SOD2 SRPK2 CNOT12 PAK2 CCT8 GBP4 ARFIP1 ELOC BOD1L1 DDX46 BIRC6 HNRNPK DEAF1 DSC3 TUBA1B STX7 PLEKHG3 PSMD4 TAF6 RNF214 S100A11 KIF2A ZMYND8 JUN RBM20 RPL17 CDCA2 KRT35 ZNF281 SHB HNRNPA2B1 SPTY2D1 FOXO1 CCNB1 ZCCHC7 DST MKI67 KRT14 RBM14 PABPC4 ALOX12B HS1BP3 RPS19 FAM50A H2BC26 RPS27 PA2G4 PHACTR4 RPL8 TBC1D31 BEND3 CDV3 IFT57 KLC2 CDK11A NCK1 CYCS PGRMC1 SUB1 GATAD2A RPL5 MAP4 PGAM1 EFHD1 RSL1D1 ANKRD17 CUX1 CTTNBP2NL CCDC47 SPICE1 KRT1 RPL36A RNF114 RPL36AL SNX5 RPL36 MRTFB PPIB NME2 H2AC6 CPAP CRACD HBA1 WIPF2 CNN3 KRT6C EEF1A2 VCPIP1 CCDC97 RBM34 PCLO H1-3 LDHB RPS20 S100A9 IL36G HSP90B1 ACTN4 NOLC1 SNRPD1 TACC3 CCNA2 FARSB SMARCA5 CDC27 PHAX PPID SORBS1 GTF2I BIN1 HABP4 CLSPN HSF2 KRT75 EIF4G2 CEP128 YEATS2 OSTF1 TOM1L2 H2BC21 KMT2D RPL28 KRT78 VAMP2 SPTAN1 UNK CWC27 ERH NPM1 GINS4 TUBB MYBL2 TOX4 PCNT PGK2 WAPL RTN1 PJA1 PSME3 SNRPD2 ALMS1 FABP5 ZZZ3 RAPH1 USP10 CBX1 TGM3 LIMCH1 NUDT5 NUP88 NUP205 TXLNG SRRM2 PATJ CLMN WASF2 HCFC1 H3C1 DNAJB1 ZNF503 URI1 CDK5RAP3 ARID4B H2BC13 LTV1 RPL24 FXR2 NOP2 ZNF512B EIF2B2 GDI2 TATDN2 CEP135 CALU RGPD8 DICER1 EIF3A KMT2A CPNE3 H2AZ1 TCHP KRT4 TCF20 SPECC1 DSG2 GOLGA3 SREK1 POF1B EPPK1 H2AZ2 ERP29 GPRIN1 LUZP1 CEP152 RPS3A FAM120A TNRC6C SPECC1L TLN1 GPBP1L1 CD2BP2 JUP SEC16A PAIP1 PCNP H3C15 FAAP20 ANKRD26 DIXDC1 PLRG1 ZC3H18 PSRC1 ARFGAP1 TUBB4B SLX9 NKAP LDHA HNRNPA3 HAUS8 PLIN3 GCN1 TAGLN2 PTPN13 MYL6 AAK1 CEP192 TNRC6B RPS7 KRT16 RPS10 SFSWAP YTHDF2 ZNF703 EIF2S2 NSFL1C IST1 ITSN1 STX12 CORO1B RTN3 SNX9 U2SURP ZNF318 TASOR2 JPT2 ACTB MED1 TASOR TBKBP1 CPSF6 CENPT DOK7 BRD3 RPL32 PSPC1 NELFE R3HDM2 ESS2 AP1AR STK24 MAP9 CNPY2 MPHOSPH9 CFL1 TBCA NIFK CAMSAP1 ZCCHC17 TFG ZNF428 PEX19 PATL1 MYBBP1A ZNF598 LLPH DDX39A HSPA8 LUC7L2 BCAS2 CSTA SWAP70 RANBP1 PPP2R5D LARP1 TTK ZMAT2 CEP44 GGA3 UBAP2L PDLIM3 SLAIN2 RBM17 SCAF1 HAUS6 NEK1 NUMBL TCEA1 RPL9 OTUD4 GTF2B RPS6KC1 ZKSCAN4 RBBP8 SNRPB SMG6 EPB41L2 RBMX RANBP2 FAM107B GTSF1 DDX3Y DGCR8 PSME3IP1 WASHC2C ZNHIT6 NACA SNRNP70 NEFM RPL18A CCDC12 CSTF2 SNRPC GPATCH4 ATXN2 QKI SYNRG CALR REPS1 BACH1 HSPA6 DEPDC1B DVL2 CUEDC2 KRT34 PPP1R12A HMGB1 CCSER2 MAZ ZSCAN21 LZIC SUMO2 BAG3 KRT33B YY1AP1 KRT85 HMG20A MGA RPS17 ATP5PB NDC80 PCMT1 KRT7 ANKRD11 ZNF24 AKAP8 HSPA2 NOTCH1 DSP BMP2K CHLSN KPRP PELP1 ADAR BAZ1A PNISR CETN2 HNRNPL SRRM1 KRT84 HGS SRP72 EEF1D IGF2BP3 CIZ1 SH3D19 ZCCHC3 GOLGA5 CCDC137 LIAT1 ALDOA CEP85 CCDC171 BRD2 R3HDM1 GPKOW ZC3H7A RPS12 ARID3B UQCRC2 RP9 ANXA5 DNAJC8 GNL3 ORC2 CLIC1 CRK ZNF512 SCAF11 PGK1 TPD52L2 NDE1 KRT32 NAF1 NME1 CHAF1A ZBTB10 DDX42 AURKA PKP2 MPRIP LMNA FAM171A2 TOP2B TFEB CDC42EP4 CEP72 NCOR1 GAB1 DDX10 KRT10 PJA2 RPS26 MMGT1 KRT80 EPB41L3 NOTCH2 TMF1 TCF12 PUS7 SCYL3 CDK11B ANXA1 MAGI1 SRSF2 NDUFS1 UIMC1 SNW1 NMT1 MARCKSL1 HDDC2 PDCD4 PLS3 ZFYVE16 SOX9 ITPR2 SCN10A AKAP13 IGBP1 SF3B1 VCL H1-4 RUFY1 NSRP1 FTSJ3 PABIR2 ERC1 AHNAK RPLP2 MCM10 CAMLG CPA4 HSPD1 SBSN IK GPBP1 DDX17 CCDC50 HMGB2 LASP1 TAF9B DSC2 PDAP1 PEBP1 CEP97 CCDC14 RBBP6 BCOR ROBO1 EDF1 CCDC86 BRCA1 DNAJC7 SSB EEF2 CDSN WASHC2A COX5A PRDX1 GTPBP4 TCOF1 ERBIN RBM10 ATRX EIF5B TMOD1 HDGF CIAPIN1 AKAP12 APC GLUD1 SET MYH9 CCDC6 LRRC59 USP16 THRAP3 ANP32B MED23 AZGP1 PYM1 TFE3 TNRC6A KRT5 RGPD5 PFDN2 RPL27A RPS18 PFDN5 PRSS3 SPTBN1 TKT CROCC TPX2 C1QBP MAP7D2 STRN3 MAP1B GRB2 FOXJ3 VRK2 PLEKHA7 CEP170B H2AC20 RPLP0 MUC16 RBM11 FUBP3 RBM25 ZNF148 SIRT1 EIF4E2 TPR RABEP1 GPRASP2 PPP1R2 GMEB2 SPEN COMMD8 DBN1 MITF LCOR LGALS7 SLC3A2 EMSY JCAD SGO1 NUSAP1 RPL29 ITPRID2 PHRF1 CASP8AP2 CCDC15 MAVS HEXIM1 CHAF1B MYL12B CANX GPATCH1 PACSIN2 WWOX IFT74 ABLIM1 NKAPD1 BAZ1B HSPA1L SMTN EIF4G1 CSDE1 DNAJA2 PRR14L HNRNPD MIA3 SMG7 KRT2 NUP153 PPP1R13B MYL6B RPL35A ACAD9 CNOT1 AFTPH FLG2 SUGP1 RPL7 CPD DDRGK1 DDX6 ZNF638 EIF3J HPRT1 EEF1B2 ARHGEF12 KPNB1 PPP1R9B PHF3 LRCH1 HSPA4 CKAP2 ADNP GIGYF1 KRT74 CAPRIN1 GPATCH8 ABCF1 ARL6IP5 CCDC77 PSMA7 PDLIM1 DCTPP1 NCOA6 EIF5A VDAC2 CCDC9 NIN C2CD3 H1-10 UBXN1 SNAP23 ARHGAP21 EHBP1 CFAP298 RRP1B ATP5F1B RPS2 TJP1 HNRNPAB ZC2HC1A HYOU1 JMJD1C BICRA KIAA1328 DDX27 GTF2A1 FAM114A2 CKAP5 HSD17B4 FLYWCH2 PALM RC3H1 PPIG XAB2 KIAA0319L SARNP ITGB1 SIPA1L3 UBC HNRNPF SLC1A5 KRT6A NCAPH NEBL NEFH ESF1 ZCCHC8 NVL RGPD4 SNX1 TOMM22 CRKL DSC1 KHDRBS1 GOLGB1 KNL1 AXIN1 CCP110 CEP131 CHD4 ST13 CDC37 PRPF38B ECD TOMM40 PKP1 AVEN OFD1 GATAD2B RPL11 KRT73 N4BP2 TMEM131 GGCT AATF GTSE1 H2BC3 CAMSAP3 TCERG1 RACK1 HNRNPC RPL23A H2AC14 UPF3B TFIP11 LYPLA2 SRSF3 PRIM2 RBM33 SRFBP1 FAM161A TDRD3 FSIP2 AGFG1 ARG1 PDIA6 UBN2 DNTTIP2 NEB KIDINS220 XRN1 TACC2 SF3A1 TAF7 NOP58 PPFIBP1 EPS15L1 GKAP1 RPS4X ANP32E CEP295 STEEP1 STAU2 KIAA0232 EIF3G ATG3 HELZ HRNR RPAP3 SDE2 UBE2N FLNA RAD51AP1 PKP4 FLNB RPL18 AHNAK2 RRP15 CSTF2T RPL19 AK2 NUFIP2 KRT77 SPAG9 LSM14B CHD7 H2BC9 KIRREL1 ZNF746 KRT18 UTRN DCD NOC3L HAL UBB HNRNPM SP1 SYNCRIP API5 RSRC1 COIL RFC1 CHP1 LAMC1 N4BP1 FAM171B PRPF40A SAFB SDAD1 YTHDF3 LIMD1 ZNF592 WDR62 VAPB IWS1 TMPO TAF1 RRBP1 SUGT1 PINX1 PRRC2B SLC4A1AP STRN KIAA1217 PKM IQCB1 SMARCC2 GAPVD1 UBFD1 CHMP2B CASP14 KNOP1 ERCC5 SYNE1 CWC22 KRT79 TRIR SHTN1 RNPS1 ZBTB21 RTRAF PAGR1 ZPR1 NBPF14 ELOA CCNK MYH10 RPRD2 GARRE1 VIM PITX1 HMGB3 POC5 DENR PDLIM5 DAZAP1 DAB2 CNTROB SECISBP2 HIVEP1 H2BC17 CLASP1 FAM193A PRDX6 CD2AP VAPA IGF2BP2 PEX14 DEK RPL27 TMOD3 KRTAP11-1 XRCC6 MBIP UBTF MTHFD1 SUGP2 IGF2BP1 PDE4DIP KRT31 MAPRE2 SMC3 CRTC3 PNN PASK KIAA0753 KRT76 FAM117B FUBP1 BLM H2AC11 CCDC144A RNF113A SUMO1 PRPF3 COBLL1 CNN2 FCHSD2 LARP4B FAM32A CDC42EP1 ENAH COPG2 SLAIN1 KRT17 CITED1 ABCD3 SAMD4B KLC1 VPS72 KHSRP KRT38 FASN SCAMP1 CTTN BAIAP2 SRSF7 NFATC2IP FOXO3 NHERF1 HNRNPDL CDC42EP2 RSBN1L RPS3 ALDH3A2 LSG1 BRD9 PRCC PC KRT19 MARCKS XRCC1 MAP7D1 TXNL1 CEP350 PRRC2A RPS15A BBX NUP214 CASC3 PCCA RAD21 H2BC18 SERPINB12 PDLIM4 CKB LRBA TP53BP1 KIZ CENPC POC1B VAMP3 CHMP5 TUBA1C FKBP15 KRT3 KRR1 DHX29 DCP1B GTF2F2 SNRPN PDCL GIGYF2 DSG1 MLX NIPBL NAT10 CAMSAP2 IGF2R STXBP4 CDCA5 RBM39 SNAP29 SOD1 KRT33A SCAPER RPL30 PSIP1 SLBP KNSTRN RAB11FIP5 SRRT RHPN2 EIF4G3 NBPF15 RPS25 ARFIP2 CTNND1 UBXN7 SPDL1 SRP54 GJA1 NOP53 SPC24 RPS27L KRT71 VDAC3 SCARF2 CXADR PDS5A AMOTL1 SON DHX9 CFDP1 ATP5F1A PPP6R1 SLU7 PUM2 RASSF8 RPS13 SPART NUP35 HMOX2 PHGDH SRSF5 SND1 OCLN TRIM27 CEP170 HP1BP3 MPHOSPH10 HNRNPR LUC7L WBP4 STAM2 MAP1A EPS15 NCOR2 TUBB3 SAP30BP DKC1 MTUS1 SH3BP5L SH3PXD2B DFFA TPD52L1 EFTUD2 AFF1 APBB1 RPL4 ZNF106 THOC7 DACH1 AFDN RPS23 CAAP1 TXN ZRANB2 KRT83 FMR1 SYNJ1 NPAT ANXA2 KRT13 POM121C CTSD AXDND1 OBI1 CSTPP1 NAP1L4 ZNF280C QSER1 STAU1 PPIL4 AGTPBP1 NBPF10 RELL1 FOXC1 SNCA MACF1 CACUL1 RBM6 PPP6R2 SCML2 H3-3A KIAA1191 XRCC5 CAT NOP56 UTP3 KRT9 RARS1 TPI1 SH3GLB1 ZYX PPHLN1 PIH1D1 PRKRIP1 RPS21 DUT NOL8 GLE1 CGN C1orf52 TOMM34 SPATS2 CIRSR CEP95 GTF2F1 NUCKS1 STIP1 ZC3H14 EIF4ENIF1 ZC3H13 FAM13A PALM2AKAP2 SRP68 PTGES3 SRGAP2 RGPD2 TADA3 MOB1B KRT37 SYAP1 CTNNA2 CDH2 HLA-A BCAT1 ZDBF2 SPAG7 CEP164 TGM1 S100A8 EPRS1 NASP MAGED1 LZTS2 PCM1 MAX CDK5RAP2 NIBAN2 HNRNPH3 BRAP DIAPH3 DDX3X ATP5PD CNTRL BSDC1 MAP7 SLC25A6 RBM4B SIPA1L1 PLEKHA5 C9orf78 BTF3L4 PQBP1 CENPE UFD1 EMD RAI1 TOR1AIP1 LSM14A LIMA1 EPN1 SUPT20H RPS14 NSD1 RPL13A SERBP1 CBX3 SERPINB4 UBA52 CWF19L2 PGRMC2 YTHDF1 CEP162 AFF4 CEP290 KIF23 USP36 CNBP MYL12A CDC5L STAM CENPF MAGED2 ARK2N RPS8 DDX21 H1-2 DLG5 AURKB RGPD6 SYNJ2 SH3GL1 RANGAP1 ARL6IP4 LUC7L3 PRRC2C PIP NUDC SNX2 HMMR
